Paper: PMC2915920
Source: Rummagene, which extracts columns of genes from supplementary tables. Genes are given as human symbols even where the study used another organism, and not in the table's order.

Column: pone.0011940.s008.doc-0-Table_S2_Conceptual_clusters_occurring_in_the_list_of_putative_CAPN3_substrates_2
Caption: before annotating with concepts, and plotted the results in a heat map (Figure S3B, **Table S2**)  Conceptual clusters occurring in the list of putative CAPN3 substrates. The 325 putative substrates were loaded into the software program Anni and associated with concepts. The concepts associated with the 325 putative substrates were grouped into clusters and statistically weighed. The most significantly occurring clusters were annotated with concepts. The first column list the statistically weighed clusters, with in the second column the associated concepts. The third column shows the genes belonging to each cluster; with in bold those that tested positive in the fusion protein assay.(0.29 MB DOC)  Click here for additional data file
Genes (111): PAX1, SLK, PARP4, FLNB, DOK1, PRX, LIMK2, MAP3K3, ADAM33, GOLGA4, CREBBP, IMPG2, SASS6, UTRN, CROCC, EPS15, PIAS3, GRIP2, PLIN2, PARP10, NEFL, PCSK6, EP300, TPR, FAP, EXOC7, DSG4, INTS10, MADD, ITPRID2, CLCN1, CEP250, PXN, KCNQ3, TERT, ITGA2, FLNC, BCR, LSS, RAB11FIP4, ASH1L, GRIP1, ROCK2, TPM2, CAST, SPTB, NES, KCNE5, PSME3, AP2B1, PLS3, PPARGC1A, TNNC2, STX18, AKAP9, SCAP, ROCK1, NOP58, TNKS2, RB1CC1, SLC6A19, TSR1, CTCF, PPIE, NUMA1, EPPK1, CATSPER2, PLEC, MAP3K5, SCG2, XRCC6, AP1B1, TRPV6, SLC8A1, PLEKHM2, CEP55, NCOR2, ACAP1, KDM1A, STK10, PRMT1, DBN1, PDE6A, INPPL1, PREPL, AHNAK, EEA1, NCOR1, GDA, NOG, SPTAN1, CEP290, BIRC7, RASA2, PTPN13, PPL, S100A1, LCP1, KRT7, TRPV4, MARK2, CACNA1B, FMNL1, CHMP1A, RSF1, CAPN3, TRPV5, XRCC4, PPP1R9A, LPXN, ME3
